Paper: PMC8339970
Gene lists read by software from the paper's tables and supplementary files (Rummagene). Names were converted to human gene symbols, whatever the organism studied; row order is not kept.

Column: Table_1.XLSX-Sheet1-RPL8
Caption: differ between the training and validation sets. We downloaded 259 ferroptosis-related genes from FerrDb (**Supplementary Table 1**)  List of the 259 ferroptosis-related genes  Click here for additional data file
Genes (239): ABCC1, ACO1, ACSF2, ACSL3, ACSL4, ACVR1B, AGPAT3, AIFM2, AKR1C1, AKR1C2, AKR1C3, ALB, ALOX12, ALOX12B, ALOX15, ALOX15B, ALOX5, ALOXE3, ANGPTL7, ANO6, ARRDC3, ASNS, ATF3, ATF4, ATG13, ATG16L1, ATG3, ATG4D, ATG5, ATG7, ATM, ATP5MC3, ATP6V1G2, AURKA, BACH1, BAP1, BECN1, BID, BMAL1, BNIP3, BRD4, CA9, CAPG, CARS1, CAV1, CBS, CD44, CDKN1A, CDKN2A, CDO1, CEBPG, CHAC1, CHMP5, CHMP6, CISD1, CISD2, CS, CXCL2, CYBB, DDIT3, DDIT4, DNAJB6, DPP4, DRD4, DRD5, DUOX1, DUOX2, DUSP1, EGFR, EGLN2, EIF2AK4, EIF2S1, ELAVL1, EMC2, ENPP2, EPAS1, FADS2, FANCD2, FBXW7, FH, FLT3, FTH1, FTL, FTMT, G6PD, GABARAPL1, GABARAPL2, GABPB1, GCH1, GCLC, GDF15, GLS2, GOT1, GPT2, GPX2, GPX4, HAMP, HAVCR1, HBA1, HELLS, HERPUD1, HIC1, HIF1A, HILPDA, HMGB1, HMOX1, HNF4A, HRAS, HSD17B11, HSF1, HSPA5, HSPB1, IDH1, IFNG, IL33, IL6, IREB2, ISCU, JDP2, JUN, KEAP1, KLHL24, KRAS, LAMP2, LONP1, LPCAT3, LPIN1, LURAP1L, MAFG, MAP1LC3A, MAP3K5, MAPK1, MAPK14, MAPK3, MAPK8, MAPK9, MIOX, MT1G, MT3, MTDH, MTOR, MUC1, MYB, NCF2, NCOA4, NF2, NFE2L2, NFS1, NGB, NNMT, NOS2, NOX1, NOX3, NOX4, NOX5, NQO1, NRAS, OTUB1, OXSR1, PANX1, PCK2, PEBP1, PGD, PHKG2, PIK3CA, PLIN2, PLIN4, PML, PRDX1, PRDX6, PRKAA1, PRKAA2, PROM2, PSAT1, PTGS2, RB1, RELA, RGS4, RIPK1, RRM2, SAT1, SCD, SCP2, SELENOS, SESN2, SETD1B, SIRT1, SLC1A4, SLC1A5, SLC2A1, SLC2A12, SLC2A14, SLC2A3, SLC2A6, SLC2A8, SLC38A1, SLC3A2, SLC40A1, SLC7A11, SLC7A5, SNX4, SOCS1, SP1, SQSTM1, SRC, SRXN1, STAT3, STEAP3, STMN1, TF, TFAP2C, TFR2, TFRC, TGFBR1, TLR4, TMBIM4, TNFAIP3, TP53, TP63, TRIB3, TSC22D3, TUBE1, TXNIP, TXNRD1, UBC, ULK1, ULK2, VDAC2, VEGFA, VLDLR, WIPI1, WIPI2, XBP1, YWHAE, YY1AP1, ZEB1, ZFP36, ZFP69B, ZNF419
